Paper: PMC10933467
Gene lists read by software from the paper's tables and supplementary files (Rummagene). Names were converted to human gene symbols, whatever the organism studied; row order is not kept.

Column: mmc18.csv--Gene; mmc18.csv--external_gene_name; mmc18.csv--ID
Genes (882): AAGAB AASDHPPT ABCA7 ABCA9 ABHD13 ABHD14A ABHD8 ACACB ACHE ACKR3 ACOXL ACSBG1 ACTB ACVR1C ADAMTSL2 ADGRG1 ADHFE1 ADK ADRB1 ADRB2 ADSS1 AEBP1 AFF1 AGBL2 AIRE AK4 AKAP5 AKR7A2 ALG10 ALG10B ALG11 AMIGO1 AMN1 AMPD3 ANAPC15 ANG ANKRD24 ANO10 ANTKMT ANXA11 ANXA2 APCDD1 APOOL AQP11 AQP3 ARHGAP11A ARHGAP4 ARHGAP5 ARID3A ARL6IP1 ARMCX4 ASAH1 ASB16 ASCC3 ASIC4 ASPM ASPNAT ATP5F1D ATP6V1E2 ATP7B ATR B3GALNT1 B3GALT9 B3GAT1 B4GALNT4 B4GAT1 BAIAP2L1 BANK1 BARD1 BASP1 BBX BCAT1 BCR BDH1 BEX3 BIRC2 BIRC5 BMERB1 BMF BRMS1L BRPF1 BZW1 C1GALT1C1 C20orf203 C22orf15 C22orf42 C3orf38 CA2 CALCRL CAMSAP3 CAPG CAPN14 CAPN5 CAPZA2 CAT CATSPER1 CBR3 CBX2 CBX3 CBX8 CCDC107 CCDC116 CCDC122 CCDC124 CCDC141 CCDC181 CCDC24 CCDC71L CCDC78 CCDC85C CCDC92 CCNA2 CCNB2 CCNC CCR1 CCRL2 CCT2 CD27 CD5 CD52 CD63 CDC14B CDC25B CDC26 CDC27 CDC42BPA CDC42SE2 CDC73 CDCA8 CDH4 CDK17 CDK3 CDON CDS1 CDYL2 CECR2 CELA1 CEMIP2 CENPI CEP15 CEP162 CFL2 CFP CHCHD10 CHL1 CHMP4A CHRNB3 CHRNE CHUK CITED4 CIZ1 CKAP2L CLCN4 CLDND2 CLEC14A CLEC2B CLIC4 CLSPN CNN3 COCH COL5A2 COL7A1 COMMD10 COMTD1 COQ3 CORO1B CORO2A CPEB3 CR1L CR2 CRACDL CREBRF CRISPLD1 CRTAM CSAG1 CSF2RB CSPG4 CST3 CTAGE6 CTNNBIP1 CTSA CTSO CXCL12 CXCL5 CYGB CYP27B1 CYSLTR2 CYTH3 DAAM2 DAGLB DCHS1 DCST2 DCT DDIAS DDX47 DEK DENND1B DES DGCR6 DHRS13 DHRS4 DHRS7 DIRAS1 DISC1 DLGAP2 DLGAP3 DMAC2L DMC1 DMXL1 DNAH12 DNAJB14 DNAJB4 DNAJC13 DNAJC4 DNLZ DNMT3B DOCK4 DOCK6 DRAXIN DRC12 DRC2 DTL DUS2 DUSP23 DYNLT2 DYNLT3 DZIP1 EDN3 EEF2 EFCC1 EFR3A EIF4A2 ELK4 EMC2 EMILIN2 ENDOV ENPP4 ENPP5 EPHB6 EPX ERCC6L ESCO2 ESYT1 ETFRF1 ETNK1 EVA1A EVI5L EXD2 EXOSC9 FABP4 FAM111A FAM111B FAM135A FAM153A FANCB FANCM FAR2 FBXL15 FBXO24 FCF1 FCHO1 FCRL4 FEN1 FES FEZ1 FIGNL2 FKBP9 FLACC1 FLNA FLRT1 FLYWCH2 FNDC3B FNDC5 FNIP2 FOXO6 FRRS1 FSD1L FST FUCA2 FXYD5 FXYD7 FYB1 FYN FZD2 GAB4 GALK1 GAR1 GAS2 GASK1A GDF11 GFOD1 GFPT1 GINS1 GJC2 GLB1 GLMN GMFB GNA13 GNAO1 GNB3 GNB4 GPD2 GPN3 GPR108 GPR176 GPR25 GPR61 GPRC5C GPT GPX1 GRID2IP GRK6 GRN GSTM4 GTF2IRD1 GZMH H1-4 H2AC25 HAS1 HAT1 HCN2 HCST HDAC9 HDGFL3 HELLS HERC2 HHAT HIF3A HJURP HMGN1 HOXA3 HOXA6 HPF1 HRH1 HROB HSBP1L1 HSPD1 HSPH1 HYAL2 IARS1 IDH3A IDNK IER3IP1 IFT172 IFT38 IFT74 IGFBP5 IGLL5 IGSF9 IKZF2 IL12B IL13 IL16 IL17REL IL18R1 IL2 IL31RA IL33R IL4R INAVA INF2 IRF2 ITGA1 ITM2A JAG2 JCHAIN KANK3 KAT2B KBTBD8 KCNA6 KCNAB2 KCNE1 KCNF1 KCNJ10 KCNK13 KCNK17 KCNK6 KCNN3 KCTD19 KIAA0319 KIAA0513 KIF11 KIF14 KIF23 KISS1R KLHL13 KLHL34 KLK1 KLRC1 KLRF2 KLRG1 KNL1 KRR1 KYAT3 L3MBTL3 LANCL1 LDHD LDLRAD2 LGALS3 LIG4 LILRA5 LIN7B LINS1 LMOD3 LNP1 LONRF1 LONRF3 LOX LPAR2 LRCH2 LRP4 LRPAP1 LRRC39 LRRC45 LRRC75A LRRCC1 LRRN3 LY6K LYL1 LYN LYPD3 LYPLAL1 LZTS1 MADCAM1 MAGED1 MAGOHB MAL MAN2A2 MANEAL MAOA MAP3K12 MAP3K3 MAP9 MARCKSL1 MCC MCRIP1 MCRIP2 MDM4 MED13 MED21 MED4 MEGF6 MICU3 MMP11 MMP17 MMP24OS MNS1 MOK MORC3 MORC4 MORF4L1 MORN3 MOSPD3 MPC2 MPPED2 MRC2 MRPL42 MRPS24 MSANTD3 MST1 MTERF3 MTF1 MTFR2 MTX3 MXD1 MXD4 MYD88 MYO15B MYO18A MYO1C MYO5B MYO7B MYOCD MYOF NAA25 NAALADL1 NACAD NAGK NAP1L3 NAP1L5 NAPRT NCAM1 NDC1 NDFIP2 NDUFB10 NDUFS7 NEB NEDD1 NEMP1 NEURL1B NFKBIZ NHLH1 NKAPL NKD2 NKPD1 NMB NOP53 NOS1 NPC2 NPIPB2 NPTXR NRBP2 NSMCE1 NSMCE4A NT5DC2 NUF2 NUP153 NUP205 NXPH4 NXT2 NYNRIN OBI1 OCM OPN1SW ORC1 OTOA OTUB2 OTULIN OXTR P2RY10 P3H3 P3H4 P4HTM PACS2 PACSIN1 PAFAH2 PAPSS2 PAQR4 PARD6B PAX5 PCLO PCMT1 PDE4D PECR PEPD PFN2 PGRMC2 PHF6 PHKG1 PHLDB3 PIGZ PINK1 PITPNM1 PKD1 PKM PKMYT1 PKN1 PLA1A PLA2G15 PLAC8L1 PLAT PLAU PLCB4 PLCD1 PLCE1 PLD2 PLEKHA2 PLEKHA3 PLEKHF1 PLEKHG1 PLEKHG5 PLEKHH2 PLIN5 PLN PLOD3 PLTP PLXNA1 PM20D1 PNPLA7 PNRC1 POLK POLQ POLR3G POMGNT2 PORCN PPFIBP2 PPIL1 PPM1F PPOX PPP1R16A PPP2CA PRADC1 PRAF2 PRDM5 PRDX3 PRIM1 PRKG1 PRL PROM2 PRRT3 PRSS27 PRSS53 PRXL2B PSMA8 PSMC6 PSMG1 PSRC1 PSTPIP1 PTCH2 PTGER2 PTGES3 PTPDC1 PTPRO PTS PUS7L QRSL1 RAB11A RAB26 RAB27B RAB2B RAB36 RAB38 RAB39A RAB3C RAB3IL1 RAB41 RAB5IF RABGGTB RACK1 RAD51 RAD51B RARS1 RASD1 RASL10A RASL11A RB1 RBBP8 RBM4 RBM7 RCHY1 RDX REG4 REM2 RFC3 RFESD RFPL2 RHBDD2 RHBDF1 RHPN1 RIF1 RIMS1 RLN2 RMC1 RNASET2 RNF19A RNF224 RNF44 ROBO3 ROR2 RORB RORC RPL3 RPL8 RPS2 RPS4X RPS6KA1 RUMY1 S100A1 S100A11 S100A6 S1PR3 S1PR4 SAMD1 SAMD13 SARNP SATB2 SCARF2 SCD SCHIP1 SCN9A SCNN1A SCNN1D SCOC SDHD SDK1 SEMA6B SEPSECS SEPTIN10 SEPTIN7 SERINC2 SERPINF2 SETD1A SFT2D2 SH3BP5 SHANK3 SHLD3 SHROOM2 SIGLEC6 SKAP1 SLC15A2 SLC16A14 SLC16A5 SLC18A1 SLC19A1 SLC1A7 SLC23A1 SLC29A4 SLC2A14 SLC2A4RG SLC2A8 SLC30A4 SLC34A3 SLC35A5 SLC38A12 SLC39A8 SLC41A2 SLC43A2 SLC48A1 SLC5A5 SLC6A4 SLC7A3 SLC9D1 SLCO1A2 SLIT3 SMARCC2 SMCO4 SMPD1 SMTN SNRPE SNX16 SNX21 SOCS4 SOFU1 SORBS1 SPATA13 SPATA20 SPATA31H1 SPATC1L SPC24 SPMIP3 SPNS3 SPOCD1 SPRY4 SPTBN2 SPTBN4 SRC SRI SRP19 SRP9 SSC4D ST6GAL2 STAC3 STING1 STK3 STXBP6 STYXL2 SUB1 SUV39H2 SUZ12 SYCP3 SYF2 SYNPO TAF13 TAPT1 TAS1R3 TAS2R14 TAS2R20 TBC1D10C TBC1D32 TCEA1 TDP2 TESMIN TFEC TGM5 THAP9 THRB TIA1 TIGD3 TIMM17A TJP3 TLE1 TLN2 TMC4 TMEM123 TMEM160 TMEM167B TMEM170A TMEM182 TMEM200A TMEM204 TMEM25 TMEM268 TMEM53 TMEM64 TMEM74B TMEM91 TMEM98 TMIE TMPRSS5 TMT1B TNFRSF1A TNFRSF9 TNFSF15 TNKS2 TNPO1 TOGARAM2 TOM1L1 TOP1 TOR2A TOX2 TP53I13 TP53INP1 TP63 TPD52 TPPP TPST2 TRAPPC13 TRAPPC5 TREML2 TRIM2 TRIM3 TRIM34 TRIM47 TRIM9 TRIR TRPC1 TRUB1 TSACC TSLIG3A TSPAN2 TTC39C TTC7B TTC9 TTLL7 TUBA1A TUBD1 TVP23A TVP23B TWF1 TXNDC9 UBA6 UBE2D3 UBE2N UBR1 UBXN2A ULBP1 UQCC5 USP6NL USPL1 VBP1 VCPIP1 VCPKMT VPS13C VPS26B VPS50 VPS51 WASHC4 WDR41 WDR48 WDR5B WHAMM WNK2 WNT16 XIAP XIRP1 XPO1 XRCC4 YIF1B YPEL3 YWHAQ ZBTB43 ZC2HC1A ZDHHC13 ZDHHC17 ZFYVE28 ZNF107 ZNF174 ZNF213 ZNF267 ZNF273 ZNF404 ZNF446 ZNF492 ZNF563 ZNF587 ZNF668 ZNF684 ZNF730 ZNF774 ZNF780B ZNF92 ZNG1A

Column: mmc18.csv--ensembl_gene_id
Genes (881): AAGAB AASDHPPT ABCA7 ABCA9 ABHD13 ABHD14A ABHD8 ACACB ACHE ACKR3 ACOXL ACSBG1 ACTB ACVR1C ADAMTSL2 ADGRG1 ADHFE1 ADK ADRB1 ADRB2 ADSS1 AEBP1 AFF1 AGBL2 AIRE AK4 AKAP5 AKR7A2 ALG10 ALG10B ALG11 AMIGO1 AMN1 AMPD3 ANAPC15 ANG ANKRD24 ANO10 ANTKMT ANXA11 ANXA2 APCDD1 APOOL AQP11 AQP3 ARHGAP11A ARHGAP4 ARHGAP5 ARID3A ARL6IP1 ARMCX4 ASAH1 ASB16 ASCC3 ASIC4 ASPM ASPNAT ATP5F1D ATP6V1E2 ATP7B ATR B3GALNT1 B3GALT9 B3GAT1 B4GALNT4 B4GAT1 BAIAP2L1 BANK1 BARD1 BASP1 BBX BCAT1 BCR BDH1 BEX3 BIRC2 BIRC5 BMERB1 BMF BRMS1L BRPF1 BZW1 C1GALT1C1 C20orf203 C22orf15 C22orf42 C3orf38 CA2 CALCRL CAMSAP3 CAPG CAPN14 CAPN5 CAPZA2 CAT CATSPER1 CBR3 CBX2 CBX3 CBX8 CCDC107 CCDC116 CCDC122 CCDC124 CCDC141 CCDC181 CCDC24 CCDC71L CCDC78 CCDC85C CCDC92 CCNA2 CCNB2 CCNC CCR1 CCRL2 CCT2 CD27 CD5 CD52 CD63 CDC14B CDC25B CDC26 CDC27 CDC42BPA CDC42SE2 CDC73 CDCA8 CDH4 CDK17 CDK3 CDON CDS1 CDYL2 CECR2 CELA1 CEMIP2 CENPI CEP15 CEP162 CFL2 CFP CHCHD10 CHL1 CHMP4A CHRNB3 CHRNE CHUK CITED4 CIZ1 CKAP2L CLCN4 CLDND2 CLEC14A CLEC2B CLIC4 CLSPN CNN3 COCH COL5A2 COL7A1 COMMD10 COMTD1 COQ3 CORO1B CORO2A CPEB3 CR1L CR2 CRACDL CREBRF CRISPLD1 CRTAM CSAG1 CSF2RB CSPG4 CST3 CTAGE6 CTNNBIP1 CTSA CTSO CXCL12 CXCL5 CYGB CYP27B1 CYSLTR2 CYTH3 DAAM2 DAGLB DCHS1 DCST2 DCT DDIAS DDX47 DEK DENND1B DES DGCR6 DHRS13 DHRS4 DHRS7 DIRAS1 DISC1 DLGAP2 DLGAP3 DMAC2L DMC1 DMXL1 DNAH12 DNAJB14 DNAJB4 DNAJC13 DNAJC4 DNLZ DNMT3B DOCK4 DOCK6 DRAXIN DRC12 DRC2 DTL DUS2 DUSP23 DYNLT2 DYNLT3 DZIP1 EDN3 EEF2 EFCC1 EFR3A EIF4A2 ELK4 EMC2 EMILIN2 ENDOV ENPP4 ENPP5 EPHB6 EPX ERCC6L ESCO2 ESYT1 ETFRF1 ETNK1 EVA1A EVI5L EXD2 EXOSC9 FABP4 FAM111A FAM111B FAM135A FAM153A FANCB FANCM FAR2 FBXL15 FBXO24 FCF1 FCHO1 FCRL4 FEN1 FES FEZ1 FIGNL2 FKBP9 FLACC1 FLNA FLRT1 FLYWCH2 FNDC3B FNDC5 FNIP2 FOXO6 FRRS1 FSD1L FST FUCA2 FXYD5 FXYD7 FYB1 FYN FZD2 GAB4 GALK1 GAR1 GAS2 GASK1A GDF11 GFOD1 GFPT1 GINS1 GJC2 GLB1 GLMN GMFB GNA13 GNAO1 GNB3 GNB4 GPD2 GPN3 GPR108 GPR176 GPR25 GPR61 GPRC5C GPT GPX1 GRID2IP GRK6 GRN GSTM4 GTF2IRD1 GZMH H1-4 H2AC25 HAS1 HAT1 HCN2 HCST HDAC9 HDGFL3 HELLS HERC2 HHAT HIF3A HJURP HMGN1 HOXA3 HOXA6 HPF1 HRH1 HROB HSBP1L1 HSPD1 HSPH1 HYAL2 IARS1 IDH3A IDNK IER3IP1 IFT172 IFT38 IFT74 IGFBP5 IGLL5 IGSF9 IKZF2 IL12B IL13 IL16 IL17REL IL18R1 IL2 IL31RA IL33R IL4R INAVA INF2 IRF2 ITGA1 ITM2A JAG2 JCHAIN KANK3 KAT2B KBTBD8 KCNA6 KCNAB2 KCNE1 KCNF1 KCNJ10 KCNK13 KCNK17 KCNK6 KCNN3 KCTD19 KIAA0319 KIAA0513 KIF11 KIF14 KIF23 KISS1R KLHL13 KLHL34 KLK1 KLRC1 KLRF2 KLRG1 KNL1 KRR1 KYAT3 L3MBTL3 LANCL1 LDHD LDLRAD2 LGALS3 LIG4 LILRA5 LIN7B LINS1 LMOD3 LNP1 LONRF1 LONRF3 LOX LPAR2 LRCH2 LRP4 LRPAP1 LRRC39 LRRC45 LRRC75A LRRCC1 LRRN3 LY6K LYL1 LYN LYPD3 LYPLAL1 LZTS1 MADCAM1 MAGED1 MAGOHB MAL MAN2A2 MANEAL MAOA MAP3K12 MAP3K3 MAP9 MARCKSL1 MCC MCRIP1 MCRIP2 MDM4 MED13 MED21 MED4 MEGF6 MICU3 MMP11 MMP17 MMP24OS MNS1 MOK MORC3 MORC4 MORF4L1 MORN3 MOSPD3 MPC2 MPPED2 MRC2 MRPL42 MRPS24 MSANTD3 MST1 MTERF3 MTF1 MTFR2 MTX3 MXD1 MXD4 MYD88 MYO15B MYO18A MYO1C MYO5B MYO7B MYOCD MYOF NAA25 NAALADL1 NACAD NAGK NAP1L3 NAP1L5 NAPRT NCAM1 NDC1 NDFIP2 NDUFB10 NDUFS7 NEB NEDD1 NEMP1 NEURL1B NFKBIZ NHLH1 NKAPL NKD2 NKPD1 NMB NOP53 NOS1 NPC2 NPIPB2 NPTXR NRBP2 NSMCE1 NSMCE4A NT5DC2 NUF2 NUP153 NUP205 NXPH4 NXT2 NYNRIN OBI1 OCM OPN1SW ORC1 OTOA OTUB2 OTULIN OXTR P2RY10 P3H3 P3H4 P4HTM PACS2 PACSIN1 PAFAH2 PAPSS2 PAQR4 PARD6B PAX5 PCLO PCMT1 PDE4D PECR PEPD PFN2 PGRMC2 PHF6 PHKG1 PHLDB3 PIGZ PINK1 PITPNM1 PKD1 PKM PKMYT1 PKN1 PLA1A PLA2G15 PLAC8L1 PLAT PLAU PLCB4 PLCD1 PLCE1 PLD2 PLEKHA2 PLEKHA3 PLEKHF1 PLEKHG1 PLEKHG5 PLEKHH2 PLIN5 PLN PLOD3 PLTP PLXNA1 PM20D1 PNPLA7 PNRC1 POLK POLQ POLR3G POMGNT2 PORCN PPFIBP2 PPIL1 PPM1F PPOX PPP1R16A PPP2CA PRADC1 PRAF2 PRDM5 PRDX3 PRIM1 PRKG1 PRL PROM2 PRRT3 PRSS27 PRSS53 PRXL2B PSMA8 PSMC6 PSMG1 PSRC1 PSTPIP1 PTCH2 PTGER2 PTGES3 PTPDC1 PTPRO PTS PUS7L QRSL1 RAB11A RAB26 RAB27B RAB2B RAB36 RAB38 RAB39A RAB3C RAB3IL1 RAB41 RAB5IF RABGGTB RACK1 RAD51 RAD51B RARS1 RASD1 RASL10A RASL11A RB1 RBBP8 RBM4 RBM7 RCHY1 RDX REG4 REM2 RFC3 RFESD RFPL2 RHBDD2 RHBDF1 RHPN1 RIF1 RIMS1 RLN2 RMC1 RNASET2 RNF19A RNF224 RNF44 ROBO3 ROR2 RORB RORC RPL3 RPL8 RPS2 RPS4X RPS6KA1 RUMY1 S100A1 S100A11 S100A6 S1PR3 S1PR4 SAMD1 SAMD13 SARNP SATB2 SCARF2 SCD SCHIP1 SCN9A SCNN1A SCNN1D SCOC SDHD SDK1 SEMA6B SEPSECS SEPTIN10 SEPTIN7 SERINC2 SERPINF2 SETD1A SFT2D2 SH3BP5 SHANK3 SHLD3 SHROOM2 SIGLEC6 SKAP1 SLC15A2 SLC16A14 SLC16A5 SLC18A1 SLC19A1 SLC1A7 SLC23A1 SLC29A4 SLC2A14 SLC2A4RG SLC2A8 SLC30A4 SLC34A3 SLC35A5 SLC38A12 SLC39A8 SLC41A2 SLC43A2 SLC48A1 SLC5A5 SLC6A4 SLC7A3 SLC9D1 SLCO1A2 SLIT3 SMARCC2 SMCO4 SMPD1 SMTN SNRPE SNX16 SNX21 SOCS4 SOFU1 SORBS1 SPATA13 SPATA20 SPATA31H1 SPATC1L SPC24 SPMIP3 SPNS3 SPOCD1 SPRY4 SPTBN2 SPTBN4 SRC SRI SRP19 SRP9 SSC4D ST6GAL2 STAC3 STING1 STK3 STXBP6 STYXL2 SUB1 SUV39H2 SUZ12 SYCP3 SYF2 SYNPO TAF13 TAPT1 TAS1R3 TAS2R20 TBC1D10C TBC1D32 TCEA1 TDP2 TESMIN TFEC TGM5 THAP9 THRB TIA1 TIGD3 TIMM17A TJP3 TLE1 TLN2 TMC4 TMEM123 TMEM160 TMEM167B TMEM170A TMEM182 TMEM200A TMEM204 TMEM25 TMEM268 TMEM53 TMEM64 TMEM74B TMEM91 TMEM98 TMIE TMPRSS5 TMT1B TNFRSF1A TNFRSF9 TNFSF15 TNKS2 TNPO1 TOGARAM2 TOM1L1 TOP1 TOR2A TOX2 TP53I13 TP53INP1 TP63 TPD52 TPPP TPST2 TRAPPC13 TRAPPC5 TREML2 TRIM2 TRIM3 TRIM34 TRIM47 TRIM9 TRIR TRPC1 TRUB1 TSACC TSLIG3A TSPAN2 TTC39C TTC7B TTC9 TTLL7 TUBA1A TUBD1 TVP23A TVP23B TWF1 TXNDC9 UBA6 UBE2D3 UBE2N UBR1 UBXN2A ULBP1 UQCC5 USP6NL USPL1 VBP1 VCPIP1 VCPKMT VPS13C VPS26B VPS50 VPS51 WASHC4 WDR41 WDR48 WDR5B WHAMM WNK2 WNT16 XIAP XIRP1 XPO1 XRCC4 YIF1B YPEL3 YWHAQ ZBTB43 ZC2HC1A ZDHHC13 ZDHHC17 ZFYVE28 ZNF107 ZNF174 ZNF213 ZNF267 ZNF273 ZNF404 ZNF446 ZNF492 ZNF563 ZNF587 ZNF668 ZNF684 ZNF730 ZNF774 ZNF780B ZNF92 ZNG1A

Column: mmc19.csv--Gene; mmc19.csv--external_gene_name; mmc19.csv--ID
Genes (1155): AAMDC AAR2 ABCB4 ABITRAM ABLIM3 ABT1 ACAD9 ACADS ACER3 ACKR2 ACOT4 ACTA2 ACTR1B ACVR2B ADAM28 ADAM8 ADAMDEC1 ADARB1 ADD3 ADGRA3 ADGRB2 ADGRE5 ADGRG2 ADGRG3 ADPGK AFF3 AHNAK2 AIFM1 AIFM2 AK8 AKR1B1 ALAD ALDH7A1 ALG5 ALPK2 ALYREF AMDHD2 ANAPC11 ANGPT1 ANKRD11 ANKRD44 AP1M1 AP1S1 AP1S2 APH1A APOBR APRT AQP9 ARB2A ARFGAP2 ARHGEF19 ARHGEF26 ARHGEF28 ARID1A ARID2 ARID4A ARL2 ARL4D ARL6 ARL6IP4 ARL9 ARMC6 ARPC1A ARPC4 ASAP2 ASB14 ASB4 ASF1B ASNS ATAD3B ATAD3C ATL1 ATP2B1 ATP2B3 ATP5MC2 ATP5PF ATP6V0C ATP6V0D2 ATP6V1E1 ATRAID ATRIP ATXN7L3 AVEN BAALC BABAM1 BACE1 BAG1 BAP1 BAX BCDIN3D BCL2L12 BCORL1 BEGAIN BEST3 BET1L BFAR BLOC1S1 BMP2K BMP4 BNIPL BOD1L1 BRF2 BRI3 BTBD10 BTBD19 BTG1 C11orf68 C12orf42 C12orf75 C16orf95 C17orf107 C19orf38 C19orf84 C1QL3 C1orf122 C1orf21 C20orf96 C4orf36 C6orf163 CACFD1 CACNG8 CAPS2 CARD11 CARS1 CASKIN1 CASKIN2 CBR4 CCDC134 CCDC167 CCDC171 CCDC183 CCDC184 CCDC191 CCDC51 CCDC62 CCDC66 CCDC7 CCDC71 CCDC74A CCDC9 CCM2L CCNB1IP1 CCT3 CD2 CD207 CD59 CD68 CD86 CDC20 CDH11 CDH26 CDK2AP1 CDK5 CDK7 CDKN2A CDKN2D CDKN3 CDT1 CELF2 CENPF CENPX CEP126 CEP170 CEP63 CEP78 CES1 CFAP126 CFAP210 CFAP251 CFAP53 CFAP68 CFAP92 CGRRF1 CHAMP1 CHCHD1 CHCHD2 CHD9 CHERP CHKA CHRM3 CHST11 CHTF8 CIAO2B CIAPIN1 CIDEC CKMT2 CKS2 CLEC12A CLEC1A CLEC1B CLEC4D CLGN CLN6 CLP1 CLTA CMBL CMSS1 CMTM2 CMTM8 CNIH3 COA3 COA8 COL1A2 COL24A1 COMMD4 COMMD5 COMMD6 COPG2 COPS3 COPS4 CORO7 COX14 COX16 COX5B COX6A1 COX6B1 COX6C COX7B COX7C COX8A COXFA4 CPLANE2 CRACR2B CRB2 CREB3L2 CREB5 CRIP2 CRYM CSF1 CSKMT CTDNEP1 CTTN CTTNBP2NL CWF19L1 CXCL16 CXCL6 CYB561D2 CYC1 CYP2E1 CYP4F3 CYRIB CYS1 DAB2IP DAP3 DCST1 DDIT3 DDIT4L DDX39A DDX46 DDX49 DEPDC4 DERL3 DGAT2 DGCR6L DGKH DGUOK DHRS12 DHRS9 DICER1 DISP3 DLG3 DNAJB5 DNAJC28 DNAJC9 DNAL4 DNASE1L2 DNHD1 DNTTIP1 DOC2A DOK6 DPH2 DPH6 DPYSL4 DQX1 DRG2 DROSHA DTX2 DUSP6 DVL3 DYNC2I1 DYNC2LI1 DYNLL1 DYRK2 E2F8 ECE2 ECHS1 ECI1 ECI2 EDA EDDM13 EDF1 EEA1 EEF1AKMT3 EFCAB12 EFCAB5 EHBP1L1 EHD3 EHF EID2 EIF3A EIF3E EIF3I EIF6 EIPR1 ELAVL2 ELF3 ELMO3 ELOB ELOF1 ELP5 EMC6 EMC7 EMD EML6 EMP3 EMSY ENAM ENOSF1 ENPEP ENPP6 ENSA EOLA1 EP300 EPB41L1 ERI2 ERVK3-1 ETHE1 EVA1C EXOSC5 F2RL3 F5 FABP6 FADD FAM186B FAM228B FAM81A FAM89B FANCD2 FAT2 FAU FBH1 FBXL20 FBXO11 FBXO36 FCRLA FGD6 FGFBP3 FGFR4 FGGY FIS1 FITM1 FKBP1B FKRP FLAD1 FLCN FLG FLRT3 FLT1 FMC1 FN3K FNDC9 FOXN3 FOXO1 FOXRED2 FPR2 FRMPD3 FUBP3 FUOM FXYD6 FZD5 FZD8 G0S2 GABARAP GAL3ST1 GALNT14 GALNT4 GAPDH GATA1 GCGR GDF15 GEMIN7 GET3 GFI1B GINS3 GJA4 GJC3 GLP1R GMCL2 GNA15 GNAQ GNG2 GNG8 GNL3L GOLGA4 GOLGA6L7 GPD1 GPKOW GPR137C GPR39 GPR55 GPR85 GPRASP1 GRAMD2B GRIK1 GRK3 GRK5 GSTK1 GTF2A2 GTF2IRD2 GTSF1L GUK1 GYPE H2BC18 H3-3A HACD1 HARBI1 HAVCR1 HAVCR2 HBB HBG1 HBG2 HBM HDDC2 HES6 HEXD HGD HGF HIGD2A HINFP HIPK3 HIRIP3 HKDC1 HLX HMBS HMGN4 HMGN5 HNRNPD HSD17B6 HSP90AB1 HTATSF1 ICAM2 IDH2 IDS IER2 IER5 IFI27L1 IFITM10 IFNA16 IFT122 IFT52 IFT54 IK IKZF1 IL17D IL18 IL2RA ILK ING1 ING2 ING4 INKA1 IQSEC1 IRAK1BP1 IRAK3 IRF2BP2 IRF6 ITGA3 ITGAV ITPA JAGN1 JPH1 JTB KCNE5 KCNJ12 KCNJ14 KDM1B KEAP1 KIAA0319L KIAA1191 KIDINS220 KIF1B KIF20A KIF5A KIRREL3 KLC3 KLF12 KLHL21 KLHL31 KLK14 KLRC3 KLRC4 KMT2C KMT2E L3MBTL4 LACC1 LAGE3 LAIR2 LAMA5 LAMB3 LAMTOR4 LARP1B LASP1NB LBHD1 LCA5L LCMT1 LCN12 LDAF1 LEKR1 LEO1 LEPR LGALS1 LHX4 LILRB4 LIM2 LIMD2 LIN7A LLPH LMBRD1 LMF2 LMLN LMTK2 LNPK LRRC17 LRRC20 LRRC31 LRRC42 LRRC61 LRRC63 LRRC7 LSM1 LY86 LYG1 LZTFL1 MACROD2 MAFB MAFG MAGED2 MAL2 MALSU1 MAP2K3 MAP4K3 MAP7D2 MARCHF1 MASP2 MATCAP2 MBD6 MBLAC1 MCM2 MCM3 MCRS1 ME3 MED10 MED18 MED27 MED30 MED31 MED6 MEIS2 MEMO1 METTL13 METTL23 MFSD1 MFSD2A MFSD6L MGAM2 MICALL1 MICOS13 MINDY2 MKRN2OS MLLT11 MMP10 MMP8 MNDA MORN1 MORN2 MPHOSPH10 MPHOSPH8 MROH8 MRPL10 MRPL12 MRPL21 MRPL22 MRPL33 MRPL38 MRPL49 MRPL54 MRPS12 MRPS18A MRPS23 MRPS26 MRPS7 MRTO4 MS4A12 MS4A7 MSRB1 MTARC2 MTIF3 MTX2 MUL1 MYBL1 MYDGF MYL12B MYL6 MYO5A MYOT MZF1 MZT2B NABP2 NANS NAT9 NAXE NBL1 NCDN NCOR2 NDN NDNF NDUFA2 NDUFAB1 NDUFAF8 NDUFB3 NDUFB9 NDUFC2 NECAB1 NEDD4L NEDD8 NEFH NEK11 NENF NFIA NFKBIB NHLRC4 NICOL1 NIPAL2 NKAIN2 NLN NME1 NME2 NME3 NNAT NOB1 NOL10 NOP10 NOP56 NOP58 NPEPL1 NPIPB12 NPIPB5 NPM1 NPPA NPTX1 NPTX2 NRF1 NRG1 NRXN2 NSMAF NSRP1 NUCB1 NUDT17 NUDT2 NUDT8 OMG OR2T8 ORMDL2 OSBPL11 OSGIN1 OST4 OSTC P4HA2 PABPN1 PACC1 PACRGL PACSIN3 PAFAH1B3 PALM PAM16 PANK1 PAQR9 PARD6A PARK7 PAX6 PAXIP1 PAXX PCBD2 PCBP3 PDAP1 PDCL3 PDE5A PDIA5 PDLIM1 PDZD11 PEF1 PEG10 PELI2 PELO PEX16 PEX5 PEX5L PEX7 PGAM5 PHB1 PHF19 PHF3 PHGDH PHKA1 PHPT1 PHYH PHYHD1 PI3 PIAS1 PILRA PIP5KL1 PIR PISD PIWIL2 PKP4 PLA2G7 PLEKHJ1 PLEKHM1 PLEKHO1 PLIN1 PLXNA4 PMEL PODXL POLD1 POLG2 POLR1C POLR1G POLR2A POLR2C POLR2L POLR3GL PPCDC PPIB PPIG PPM1D PPM1J PPP1R13L PPP1R14A PPP1R1C PPP1R3C PPP3CA PRDM11 PRDX4 PRG4 PRKCG PRKCI PRKCZ PROB1 PRORP PROSER1 PROZ PRP4K PRPF38B PRR29 PRR4 PRR5 PRRG2 PRSS23 PRTG PSENEN PSMA7 PSMB4 PSMB6 PSMD7 PSPH PTCHD1 PTGDS PTGES3L PTGR2 PTPN12 PTPRN2 PUF60 PXK PYCR3 QPCTL RAB5C RAB6A RAB6D RABEP2 RAD9B RADIL RAG1 RBKS RBM23 RBM47 RBPJ RBPMS2 RCE1 RCL1 RCOR1 RCVRN RDH10 RDH16 RECQL RFX7 RFX8 RHBDD3 RHBDF2 RHCE RHOC RHOH RHOQ RHOU RIBC2 RILPL2 RMDN2 RMDN3 RNASE3 RNASEH2B RNF150 RNF181 RNF217 RNF25 RNFT1 RNLS RPL12 RPL14 RPL18 RPL19 RPL32 RPL34 RPL35 RPL35A RPL36 RPL37A RPL38 RPLP0 RPLP2 RPP25L RPP40 RPS10 RPS15 RPS15A RPS21 RPS27A RPS29 RPS3A RPS5 RPS9 RRP7A RSPH3 RSU1 RTEL1 RTN4RL1 RUNX1 RUNX3 RYR3 S100A12 S100A9 SACK1H SAMD15 SAPCD2 SARS2 SCAI SCG5 SCN5A SDF2L1 SDHA SDHAF2 SDHB SEC63 SELENOM SELENOP SELENOW SEMA4G SEPTIN11 SERF2 SERGEF SERPINB1 SERPINB10 SERPINB4 SERPINH1 SF3B5 SGK2 SH2D2A SH2D5 SH3GLB2 SHISA5 SIGLEC12 SIGLEC15 SKAP2 SLA2 SLC12A8 SLC16A11 SLC18A2 SLC22A1 SLC22A17 SLC24A3 SLC25A10 SLC25A18 SLC25A22 SLC25A27 SLC25A33 SLC25A37 SLC27A3 SLC27A5 SLC2A11 SLC2A13 SLC31A1 SLC35A2 SLC39A10 SLC39A6 SLC3A2 SLC46A3 SLC4A10 SLC4A4 SLC50A1 SLC51B SLC5A10 SLC5A11 SLC9A8 SLC9B1 SLX4IP SMAD6 SMAD9 SMARCA1 SMARCD2 SMC5 SMDT1 SMIM1 SMIM10 SMIM26 SMIM29 SMIM5 SMPDL3B SMYD3 SMYD5 SNRPB SNRPC SNRPD2 SNRPF SNUPN SNX17 SOS2 SP2 SPACA6 SPAG7 SPATA7 SPCS1 SPDYA SPDYE1 SPEF2 SPIN3 SPINK1 SPRED2 SPRN SPRY1 SPRYD7 SRRM1 SSBP1 SSC5D SSNA1 SSPN ST3GAL6 ST6GALNAC3 ST8SIA1 ST8SIA6 STAT5A STIP1 STPG1 STPG3 STYK1 SUCLA2 SURF1 SUSD3 SYCE2 SYNE3 SYNE4 SYNGR2 SYNJ1 SYT3 SYTL4 SZRD1 TACO1 TAGAP TANC2 TAOK3 TAPBPL TARM1 TBC1D13 TBC1D19 TBPL1 TBX3 TCAF1 TCF7L2 TCL1A TCTN1 TDRP TEAD4 TEF TEK TENM3 TERF2IP TESC TET3 TEX30 TFB1M TGFBR3 TGM4 TGOLN2 THAP10 THAP11 THBS1 THBS2 THG1L THOC1 THTPA TIMM13 TIMM29 TIMM8B TIMM9 TINF2 TLCD1 TMC5 TMED1 TMED6 TMEM120A TMEM126A TMEM144 TMEM171 TMEM179B TMEM186 TMEM208 TMEM219 TMEM222 TMEM234 TMEM256 TMEM258 TMEM44 TMEM47 TMEM8B TMEM9 TMOD1 TMSB10 TMTC1 TMUB2 TMX2 TNFRSF12A TNFSF11 TNIP1 TNIP2 TNNT1 TNNT2 TNS4 TOE1 TOM1 TOMM40L TOPORS TOR3A TP53 TPRA1 TRAF3IP3 TRAIP TRAPPC1 TRAPPC6A TRIP4 TRMT61A TROAP TRPC4AP TRPM2 TRPV2 TRPV3 TRPV6 TSSC4 TSSK3 TST TTC38 TTI2 TTLL2 TTLL5 TULP2 TXLNB TXNL4A UBA52 UBALD2 UBB UBC UBE2E2 UBE4A UBL5 UBN2 UBXN2B UCN UFSP2 UGGT2 UQCRC1 UQCRQ USH1C USP31 USP39 UTP6 VASH2 VAT1L VGLL4 VPREB3 VPS16 VPS33B VTN VWA8 VWCE WASF3 WASHC2A WDR31 WDR45 WDR83OS WNT11 WNT2B WNT4 WNT8B XCL1 XPO6 XRCC5 YEATS4 YES1 YIF1A YY1AP1 YY2 ZC3HC1 ZCRB1 ZDHHC20 ZFHX2 ZFP28 ZFP3 ZFP69 ZFP69B ZFP92 ZG16B ZGLP1 ZIC2 ZMAT5 ZMYND15 ZNF212 ZNF25 ZNF322 ZNF331 ZNF428 ZNF503 ZNF521 ZNF558 ZNF581 ZNF605 ZNF608 ZNF615 ZNF616 ZNF662 ZNF687 ZNF721 ZNF737 ZNF782 ZNF836 ZNF844 ZNF85 ZNF883 ZNF93 ZNRF2

Column: mmc19.csv--ensembl_gene_id
Genes (1153): AAMDC AAR2 ABCB4 ABITRAM ABLIM3 ABT1 ACAD9 ACADS ACER3 ACKR2 ACOT4 ACTA2 ACTR1B ACVR2B ADAM28 ADAM8 ADAMDEC1 ADARB1 ADD3 ADGRA3 ADGRB2 ADGRE5 ADGRG2 ADGRG3 ADPGK AFF3 AHNAK2 AIFM1 AIFM2 AK8 AKR1B1 ALAD ALDH7A1 ALG5 ALPK2 ALYREF AMDHD2 ANAPC11 ANGPT1 ANKRD11 ANKRD44 AP1M1 AP1S1 AP1S2 APH1A APOBR APRT AQP9 ARB2A ARFGAP2 ARHGEF19 ARHGEF26 ARHGEF28 ARID1A ARID2 ARID4A ARL2 ARL4D ARL6 ARL6IP4 ARL9 ARMC6 ARPC1A ARPC4 ASAP2 ASB14 ASB4 ASF1B ASNS ATAD3B ATAD3C ATL1 ATP2B1 ATP2B3 ATP5MC2 ATP5PF ATP6V0C ATP6V0D2 ATP6V1E1 ATRAID ATRIP ATXN7L3 AVEN BAALC BABAM1 BACE1 BAG1 BAP1 BAX BCDIN3D BCL2L12 BCORL1 BEGAIN BEST3 BET1L BFAR BLOC1S1 BMP2K BMP4 BNIPL BOD1L1 BRF2 BRI3 BTBD10 BTBD19 BTG1 C11orf68 C12orf42 C12orf75 C16orf95 C17orf107 C19orf38 C19orf84 C1QL3 C1orf122 C1orf21 C20orf96 C4orf36 C6orf163 CACFD1 CACNG8 CAPS2 CARD11 CARS1 CASKIN1 CASKIN2 CBR4 CCDC134 CCDC167 CCDC171 CCDC183 CCDC184 CCDC191 CCDC51 CCDC62 CCDC66 CCDC7 CCDC71 CCDC74A CCDC9 CCM2L CCNB1IP1 CCT3 CD2 CD207 CD59 CD68 CD86 CDC20 CDH11 CDH26 CDK2AP1 CDK5 CDK7 CDKN2A CDKN2D CDKN3 CDT1 CELF2 CENPF CENPX CEP126 CEP170 CEP63 CEP78 CES1 CFAP126 CFAP210 CFAP251 CFAP53 CFAP68 CFAP92 CGRRF1 CHAMP1 CHCHD1 CHCHD2 CHD9 CHERP CHKA CHRM3 CHST11 CHTF8 CIAO2B CIAPIN1 CIDEC CKMT2 CKS2 CLEC12A CLEC1A CLEC1B CLEC4D CLGN CLN6 CLP1 CLTA CMBL CMSS1 CMTM2 CMTM8 CNIH3 COA3 COA8 COL1A2 COL24A1 COMMD4 COMMD5 COMMD6 COPG2 COPS3 COPS4 CORO7 COX14 COX16 COX5B COX6A1 COX6B1 COX6C COX7B COX7C COX8A COXFA4 CPLANE2 CRACR2B CRB2 CREB3L2 CREB5 CRIP2 CRYM CSF1 CSKMT CTDNEP1 CTTN CTTNBP2NL CWF19L1 CXCL16 CXCL6 CYB561D2 CYC1 CYP2E1 CYP4F3 CYRIB CYS1 DAB2IP DAP3 DCST1 DDIT3 DDIT4L DDX39A DDX46 DDX49 DEPDC4 DERL3 DGAT2 DGCR6L DGKH DGUOK DHRS12 DHRS9 DICER1 DISP3 DLG3 DNAJB5 DNAJC28 DNAJC9 DNAL4 DNASE1L2 DNHD1 DNTTIP1 DOC2A DOK6 DPH2 DPH6 DPYSL4 DQX1 DRG2 DROSHA DTX2 DUSP6 DVL3 DYNC2I1 DYNC2LI1 DYNLL1 DYRK2 E2F8 ECE2 ECHS1 ECI1 ECI2 EDA EDDM13 EDF1 EEA1 EEF1AKMT3 EFCAB12 EFCAB5 EHBP1L1 EHD3 EHF EID2 EIF3A EIF3E EIF3I EIF6 EIPR1 ELAVL2 ELF3 ELMO3 ELOB ELOF1 ELP5 EMC6 EMC7 EMD EML6 EMP3 EMSY ENAM ENOSF1 ENPEP ENPP6 ENSA EOLA1 EP300 EPB41L1 ERI2 ERVK3-1 ETHE1 EVA1C EXOSC5 F2RL3 F5 FABP6 FADD FAM186B FAM228B FAM81A FAM89B FANCD2 FAT2 FAU FBH1 FBXL20 FBXO11 FBXO36 FCRLA FGD6 FGFBP3 FGFR4 FGGY FIS1 FITM1 FKBP1B FKRP FLAD1 FLCN FLG FLRT3 FLT1 FMC1 FN3K FNDC9 FOXN3 FOXO1 FOXRED2 FPR2 FRMPD3 FUBP3 FUOM FXYD6 FZD5 FZD8 G0S2 GABARAP GAL3ST1 GALNT14 GALNT4 GAPDH GATA1 GCGR GDF15 GEMIN7 GET3 GFI1B GINS3 GJA4 GJC3 GLP1R GMCL2 GNA15 GNAQ GNG2 GNG8 GNL3L GOLGA4 GOLGA6L7 GPD1 GPKOW GPR137C GPR39 GPR55 GPR85 GPRASP1 GRAMD2B GRIK1 GRK3 GRK5 GSTK1 GTF2A2 GTF2IRD2 GTSF1L GUK1 GYPE H2BC18 H3-3A HACD1 HARBI1 HAVCR1 HAVCR2 HBB HBG1 HBG2 HBM HDDC2 HES6 HEXD HGD HGF HIGD2A HINFP HIPK3 HIRIP3 HKDC1 HLX HMBS HMGN4 HMGN5 HNRNPD HSD17B6 HSP90AB1 HTATSF1 ICAM2 IDH2 IDS IER2 IER5 IFI27L1 IFITM10 IFNA16 IFT122 IFT52 IFT54 IK IKZF1 IL17D IL18 IL2RA ILK ING1 ING2 ING4 INKA1 IQSEC1 IRAK1BP1 IRAK3 IRF2BP2 IRF6 ITGA3 ITGAV ITPA JAGN1 JPH1 JTB KCNE5 KCNJ12 KCNJ14 KDM1B KEAP1 KIAA0319L KIAA1191 KIDINS220 KIF1B KIF20A KIF5A KIRREL3 KLC3 KLF12 KLHL21 KLHL31 KLK14 KLRC3 KLRC4 KMT2C KMT2E L3MBTL4 LACC1 LAGE3 LAIR2 LAMA5 LAMB3 LAMTOR4 LARP1B LASP1NB LBHD1 LCA5L LCMT1 LCN12 LDAF1 LEKR1 LEO1 LEPR LGALS1 LHX4 LILRB4 LIM2 LIMD2 LIN7A LLPH LMBRD1 LMF2 LMLN LMTK2 LNPK LRRC17 LRRC20 LRRC31 LRRC42 LRRC61 LRRC63 LRRC7 LSM1 LY86 LYG1 LZTFL1 MACROD2 MAFB MAFG MAGED2 MAL2 MALSU1 MAP2K3 MAP4K3 MAP7D2 MARCHF1 MASP2 MATCAP2 MBD6 MBLAC1 MCM2 MCM3 MCRS1 ME3 MED10 MED18 MED27 MED30 MED31 MED6 MEIS2 MEMO1 METTL13 METTL23 MFSD1 MFSD2A MFSD6L MGAM2 MICALL1 MICOS13 MINDY2 MKRN2OS MLLT11 MMP10 MMP8 MNDA MORN1 MORN2 MPHOSPH10 MPHOSPH8 MROH8 MRPL10 MRPL12 MRPL21 MRPL22 MRPL33 MRPL38 MRPL49 MRPL54 MRPS12 MRPS18A MRPS23 MRPS26 MRPS7 MRTO4 MS4A12 MS4A7 MSRB1 MTARC2 MTIF3 MTX2 MUL1 MYBL1 MYDGF MYL12B MYL6 MYO5A MYOT MZF1 MZT2B NABP2 NANS NAT9 NAXE NCDN NCOR2 NDN NDNF NDUFA2 NDUFAB1 NDUFAF8 NDUFB3 NDUFB9 NDUFC2 NECAB1 NEDD4L NEDD8 NEFH NEK11 NENF NFIA NFKBIB NHLRC4 NICOL1 NIPAL2 NKAIN2 NLN NME1 NME2 NME3 NNAT NOB1 NOL10 NOP10 NOP56 NOP58 NPIPB12 NPIPB5 NPM1 NPPA NPTX1 NPTX2 NRF1 NRG1 NRXN2 NSMAF NSRP1 NUCB1 NUDT17 NUDT2 NUDT8 OMG OR2T8 ORMDL2 OSBPL11 OSGIN1 OST4 OSTC P4HA2 PABPN1 PACC1 PACRGL PACSIN3 PAFAH1B3 PALM PAM16 PANK1 PAQR9 PARD6A PARK7 PAX6 PAXIP1 PAXX PCBD2 PCBP3 PDAP1 PDCL3 PDE5A PDIA5 PDLIM1 PDZD11 PEF1 PEG10 PELI2 PELO PEX16 PEX5 PEX5L PEX7 PGAM5 PHB1 PHF19 PHF3 PHGDH PHKA1 PHPT1 PHYH PHYHD1 PI3 PIAS1 PILRA PIP5KL1 PIR PISD PIWIL2 PKP4 PLA2G7 PLEKHJ1 PLEKHM1 PLEKHO1 PLIN1 PLXNA4 PMEL PODXL POLD1 POLG2 POLR1C POLR1G POLR2A POLR2C POLR2L POLR3GL PPCDC PPIB PPIG PPM1D PPM1J PPP1R13L PPP1R14A PPP1R1C PPP1R3C PPP3CA PRDM11 PRDX4 PRG4 PRKCG PRKCI PRKCZ PROB1 PRORP PROSER1 PROZ PRP4K PRPF38B PRR29 PRR4 PRR5 PRRG2 PRSS23 PRTG PSENEN PSMA7 PSMB4 PSMB6 PSMD7 PSPH PTCHD1 PTGDS PTGES3L PTGR2 PTPN12 PTPRN2 PUF60 PXK PYCR3 QPCTL RAB5C RAB6A RAB6D RABEP2 RAD9B RADIL RAG1 RBKS RBM23 RBM47 RBPJ RBPMS2 RCE1 RCL1 RCOR1 RCVRN RDH10 RDH16 RECQL RFX7 RFX8 RHBDD3 RHBDF2 RHCE RHOC RHOH RHOQ RHOU RIBC2 RILPL2 RMDN2 RMDN3 RNASE3 RNASEH2B RNF150 RNF181 RNF217 RNF25 RNFT1 RNLS RPL12 RPL14 RPL18 RPL19 RPL32 RPL34 RPL35 RPL35A RPL36 RPL37A RPL38 RPLP0 RPLP2 RPP25L RPP40 RPS10 RPS15 RPS15A RPS21 RPS27A RPS29 RPS3A RPS5 RPS9 RRP7A RSPH3 RSU1 RTEL1 RTN4RL1 RUNX1 RUNX3 RYR3 S100A12 S100A9 SACK1H SAMD15 SAPCD2 SARS2 SCAI SCG5 SCN5A SDF2L1 SDHA SDHAF2 SDHB SEC63 SELENOM SELENOP SELENOW SEMA4G SEPTIN11 SERF2 SERGEF SERPINB1 SERPINB10 SERPINB4 SERPINH1 SF3B5 SGK2 SH2D2A SH2D5 SH3GLB2 SHISA5 SIGLEC12 SIGLEC15 SKAP2 SLA2 SLC12A8 SLC16A11 SLC18A2 SLC22A1 SLC22A17 SLC24A3 SLC25A10 SLC25A18 SLC25A22 SLC25A27 SLC25A33 SLC25A37 SLC27A3 SLC27A5 SLC2A11 SLC2A13 SLC31A1 SLC35A2 SLC39A10 SLC39A6 SLC3A2 SLC46A3 SLC4A10 SLC4A4 SLC50A1 SLC51B SLC5A10 SLC5A11 SLC9A8 SLC9B1 SLX4IP SMAD6 SMAD9 SMARCA1 SMARCD2 SMC5 SMDT1 SMIM1 SMIM10 SMIM26 SMIM29 SMIM5 SMPDL3B SMYD3 SMYD5 SNRPB SNRPC SNRPD2 SNRPF SNUPN SNX17 SOS2 SP2 SPACA6 SPAG7 SPATA7 SPCS1 SPDYA SPDYE1 SPEF2 SPIN3 SPINK1 SPRED2 SPRN SPRY1 SPRYD7 SRRM1 SSBP1 SSC5D SSNA1 SSPN ST3GAL6 ST6GALNAC3 ST8SIA1 ST8SIA6 STAT5A STIP1 STPG1 STPG3 STYK1 SUCLA2 SURF1 SUSD3 SYCE2 SYNE3 SYNE4 SYNGR2 SYNJ1 SYT3 SYTL4 SZRD1 TACO1 TAGAP TANC2 TAOK3 TAPBPL TARM1 TBC1D13 TBC1D19 TBPL1 TBX3 TCAF1 TCF7L2 TCL1A TCTN1 TDRP TEAD4 TEF TEK TENM3 TERF2IP TESC TET3 TEX30 TFB1M TGFBR3 TGM4 TGOLN2 THAP10 THAP11 THBS1 THBS2 THG1L THOC1 THTPA TIMM13 TIMM29 TIMM8B TIMM9 TINF2 TLCD1 TMC5 TMED1 TMED6 TMEM120A TMEM126A TMEM144 TMEM171 TMEM179B TMEM186 TMEM208 TMEM219 TMEM222 TMEM234 TMEM256 TMEM258 TMEM44 TMEM47 TMEM8B TMEM9 TMOD1 TMSB10 TMTC1 TMUB2 TMX2 TNFRSF12A TNFSF11 TNIP1 TNIP2 TNNT1 TNNT2 TNS4 TOE1 TOM1 TOMM40L TOPORS TOR3A TP53 TPRA1 TRAF3IP3 TRAIP TRAPPC1 TRAPPC6A TRIP4 TRMT61A TROAP TRPC4AP TRPM2 TRPV2 TRPV3 TRPV6 TSSC4 TSSK3 TST TTC38 TTI2 TTLL2 TTLL5 TULP2 TXLNB TXNL4A UBA52 UBALD2 UBB UBC UBE2E2 UBE4A UBL5 UBN2 UBXN2B UCN UFSP2 UGGT2 UQCRC1 UQCRQ USH1C USP31 USP39 UTP6 VASH2 VAT1L VGLL4 VPREB3 VPS16 VPS33B VTN VWA8 VWCE WASF3 WASHC2A WDR31 WDR45 WDR83OS WNT11 WNT2B WNT4 WNT8B XCL1 XPO6 XRCC5 YEATS4 YES1 YIF1A YY1AP1 YY2 ZC3HC1 ZCRB1 ZDHHC20 ZFHX2 ZFP28 ZFP3 ZFP69 ZFP69B ZFP92 ZG16B ZGLP1 ZIC2 ZMAT5 ZMYND15 ZNF212 ZNF25 ZNF322 ZNF331 ZNF428 ZNF503 ZNF521 ZNF558 ZNF581 ZNF605 ZNF608 ZNF615 ZNF616 ZNF662 ZNF687 ZNF721 ZNF737 ZNF782 ZNF836 ZNF844 ZNF85 ZNF883 ZNF93 ZNRF2

Column: mmc20.docx-0-Gene
Genes (7): CSF2 CXCL1 CXCL2 IL10 SOCS1 SOCS3 XCL1
